Paper: PMC11375292
Source: Rummagene, which extracts columns of genes from supplementary tables. Genes are given as human symbols even where the study used another organism, and not in the table's order.

Column: Table4.xlsx-Sheet1-Unnamed_1
Genes (12): COL11A1, CUBN, FAT1, FLNC, FRAS1, KCND2, LRRC53, MUC17, MUC4, PCDH8, TENM1, ZEB2

Column: Table5.xlsx-Sheet1-Unnamed_2
Genes (12): COL11A1, COL14A1, CSMD1, DNAH9, FAT3, FLNC, LAMA1, LRP1B, NFE2L2, OTOG, PIK3CA, TP53
